Paper: PMC9422141
Source: Rummagene, which extracts columns of genes from supplementary tables. Genes are given as human symbols even where the study used another organism, and not in the table's order.

Column: 13045_2022_Article_1340.nxml--Protein
Caption: the PTMs of cancer lipid metabolism enzymes has thus rightfully attracted much attention (Table **2**)  Targeting posttranslational modification of cancer lipid metabolism enzymes for cancer treatmentHMGCRFXRME1GNPATSREBP1
Genes (5): SREBF1 GNPAT ME1 NR1H4 HMGCR
